Source: Rummagene, which extracts columns of genes from supplementary tables. Genes are given as human symbols even where the study used another organism, and not in the table's order.

Genes (7): MTREX MAPDA CTSS OR8B3 CR1 ERICH6B C6orf132
Column: NIHMS1607577-supplement-2.xlsx-Supplementary_Table_5f_TCGA_Del-Unnamed_177
Caption: Kampala. Of these, 118 comprised our discovery cohort and 89 comprised our extension cohort (**Supplementary Tables 1**)

Genes (8): TES EXD1 CYP2J2 CBY2 OR8A1 CR1L D2HGDH SSBP2
Column: NIHMS1607577-supplement-2.xlsx-Supplementary_Table_5f_TCGA_Del-Unnamed_178
Caption: Kampala. Of these, 118 comprised our discovery cohort and 89 comprised our extension cohort (**Supplementary Tables 1**)

Genes (6): CYP4A11 DLEU7 BHMT2 FSIP1 CR2 GIMAP2
Column: NIHMS1607577-supplement-2.xlsx-Supplementary_Table_5f_TCGA_Del-Unnamed_179
Caption: Kampala. Of these, 118 comprised our discovery cohort and 89 comprised our extension cohort (**Supplementary Tables 1**)

Genes (8): C14orf180 RHOV FAM124A OR2F1 PATE2 TNFAIP8 CYP4B1 CRABP2
Column: NIHMS1607577-supplement-2.xlsx-Supplementary_Table_5f_TCGA_Del-Unnamed_180
Caption: Kampala. Of these, 118 comprised our discovery cohort and 89 comprised our extension cohort (**Supplementary Tables 1**)

Genes (6): SNX19 CSF1 EEF1AKMT1 DBT PATL2 COPG2
Column: NIHMS1607577-supplement-2.xlsx-Supplementary_Table_5f_TCGA_Del-Unnamed_183
Caption: Kampala. Of these, 118 comprised our discovery cohort and 89 comprised our extension cohort (**Supplementary Tables 1**)

Genes (6): CSF3R HBP1 PLA2G4F KLHL3 SKA3 GADD45A
Column: NIHMS1607577-supplement-2.xlsx-Supplementary_Table_5f_TCGA_Del-Unnamed_184
Caption: Kampala. Of these, 118 comprised our discovery cohort and 89 comprised our extension cohort (**Supplementary Tables 1**)

Genes (6): DNAJC2 DDOST TOMM6 MICU2 LRRC57 CSRP1
Column: NIHMS1607577-supplement-2.xlsx-Supplementary_Table_5f_TCGA_Del-Unnamed_185
Caption: Kampala. Of these, 118 comprised our discovery cohort and 89 comprised our extension cohort (**Supplementary Tables 1**)

Genes (8): WDR72 DFFA LNX2 CTH BLID PKD2L2 CCDC88C SND1
Column: NIHMS1607577-supplement-2.xlsx-Supplementary_Table_5f_TCGA_Del-Unnamed_187
Caption: Kampala. Of these, 118 comprised our discovery cohort and 89 comprised our extension cohort (**Supplementary Tables 1**)

Genes (7): DHCR24 DENND2A HEPN1 ZDHHC20 SLC24A5 AFF4 CTSE
Column: NIHMS1607577-supplement-2.xlsx-Supplementary_Table_5f_TCGA_Del-Unnamed_189
Caption: Kampala. Of these, 118 comprised our discovery cohort and 89 comprised our extension cohort (**Supplementary Tables 1**)

Genes (6): CTSK PRTG DIO1 DIMT1 PAN3 ZNF777
Column: NIHMS1607577-supplement-2.xlsx-Supplementary_Table_5f_TCGA_Del-Unnamed_190
Caption: Kampala. Of these, 118 comprised our discovery cohort and 89 comprised our extension cohort (**Supplementary Tables 1**)

Genes (5): TSLIG3B DPT SNX24 HIPK2 CYP2J2
Column: NIHMS1607577-supplement-2.xlsx-Supplementary_Table_5f_TCGA_Del-Unnamed_192
Caption: Kampala. Of these, 118 comprised our discovery cohort and 89 comprised our extension cohort (**Supplementary Tables 1**)

Genes (7): DMGDH DPYD WDR91 CYP4A11 PLA2G4D SIAH3 PATE3
Column: NIHMS1607577-supplement-2.xlsx-Supplementary_Table_5f_TCGA_Del-Unnamed_193
Caption: Kampala. Of these, 118 comprised our discovery cohort and 89 comprised our extension cohort (**Supplementary Tables 1**)

Genes (6): DR1 GLDN KCNRG CYP4B1 REPIN1 TMED7
Column: NIHMS1607577-supplement-2.xlsx-Supplementary_Table_5f_TCGA_Del-Unnamed_194
Caption: Kampala. Of these, 118 comprised our discovery cohort and 89 comprised our extension cohort (**Supplementary Tables 1**)

Genes (5): ISOC1 DVL1 TMEM272 HILPDA DAB1
Column: NIHMS1607577-supplement-2.xlsx-Supplementary_Table_5f_TCGA_Del-Unnamed_195
Caption: Kampala. Of these, 118 comprised our discovery cohort and 89 comprised our extension cohort (**Supplementary Tables 1**)

Genes (6): SAR1B USP50 SLC46A3 CD55 MDFIC E2F2
Column: NIHMS1607577-supplement-2.xlsx-Supplementary_Table_5f_TCGA_Del-Unnamed_196
Caption: Kampala. Of these, 118 comprised our discovery cohort and 89 comprised our extension cohort (**Supplementary Tables 1**)

Genes (5): ECE1 DBT TEX9 IPO11 PILRB
Column: NIHMS1607577-supplement-2.xlsx-Supplementary_Table_5f_TCGA_Del-Unnamed_197
Caption: Kampala. Of these, 118 comprised our discovery cohort and 89 comprised our extension cohort (**Supplementary Tables 1**)

Genes (6): ECM1 GADD45A CCDC9B C1QTNF9 CDKL3 PILRA
Column: NIHMS1607577-supplement-2.xlsx-Supplementary_Table_5f_TCGA_Del-Unnamed_198
Caption: Kampala. Of these, 118 comprised our discovery cohort and 89 comprised our extension cohort (**Supplementary Tables 1**)

Genes (6): S1PR1 DDOST TIPE3 FREM2 FSCN3 GCNT4
Column: NIHMS1607577-supplement-2.xlsx-Supplementary_Table_5f_TCGA_Del-Unnamed_199
Caption: Kampala. Of these, 118 comprised our discovery cohort and 89 comprised our extension cohort (**Supplementary Tables 1**)

Genes (7): SHC4 PRR16 ATP6V0A4 EDN2 FXYD6-FXYD2 NEK5 DHX9
Column: NIHMS1607577-supplement-2.xlsx-Supplementary_Table_5f_TCGA_Del-Unnamed_200
Caption: Kampala. Of these, 118 comprised our discovery cohort and 89 comprised our extension cohort (**Supplementary Tables 1**)

Genes (5): DFFA PNPLA8 COMMD10 PHC2 CTXN2
Column: NIHMS1607577-supplement-2.xlsx-Supplementary_Table_5f_TCGA_Del-Unnamed_201
Caption: Kampala. Of these, 118 comprised our discovery cohort and 89 comprised our extension cohort (**Supplementary Tables 1**)

Genes (6): ERAP1 TAS2R16 DIO1 KCTD4 EFNA3 DUOXA2
Column: NIHMS1607577-supplement-2.xlsx-Supplementary_Table_5f_TCGA_Del-Unnamed_204
Caption: Kampala. Of these, 118 comprised our discovery cohort and 89 comprised our extension cohort (**Supplementary Tables 1**)

Genes (6): EIF2AK4 EFNA4 FIS1 RASL11A PHAX DPH2
Column: NIHMS1607577-supplement-2.xlsx-Supplementary_Table_5f_TCGA_Del-Unnamed_205
Caption: Kampala. Of these, 118 comprised our discovery cohort and 89 comprised our extension cohort (**Supplementary Tables 1**)

Genes (5): CPA4 DPT PELO C1QTNF9B CELSR2
Column: NIHMS1607577-supplement-2.xlsx-Supplementary_Table_5f_TCGA_Del-Unnamed_206
Caption: Kampala. Of these, 118 comprised our discovery cohort and 89 comprised our extension cohort (**Supplementary Tables 1**)

Genes (6): SHISA2 DHX29 UNC13C WNT16 DPYD MEGF6
Column: NIHMS1607577-supplement-2.xlsx-Supplementary_Table_5f_TCGA_Del-Unnamed_207
Caption: Kampala. Of these, 118 comprised our discovery cohort and 89 comprised our extension cohort (**Supplementary Tables 1**)

Genes (5): NHLRC3 ACTL6B DR1 EPHA2 CKMT1A
Column: NIHMS1607577-supplement-2.xlsx-Supplementary_Table_5f_TCGA_Del-Unnamed_208
Caption: Kampala. Of these, 118 comprised our discovery cohort and 89 comprised our extension cohort (**Supplementary Tables 1**)

Genes (6): SERP2 ELAVL4 SERINC4 DDX4 PRKAG2 DVL1
Column: NIHMS1607577-supplement-2.xlsx-Supplementary_Table_5f_TCGA_Del-Unnamed_209
Caption: Kampala. Of these, 118 comprised our discovery cohort and 89 comprised our extension cohort (**Supplementary Tables 1**)

Genes (6): SERTM1 ZC3HC1 C15orf62 SGTB E2F2 ELF3
Column: NIHMS1607577-supplement-2.xlsx-Supplementary_Table_5f_TCGA_Del-Unnamed_210
Caption: Kampala. Of these, 118 comprised our discovery cohort and 89 comprised our extension cohort (**Supplementary Tables 1**)

Genes (5): ENO1 PHGR1 LUC7L2 ZCCHC10 ECM1
Column: NIHMS1607577-supplement-2.xlsx-Supplementary_Table_5f_TCGA_Del-Unnamed_212
Caption: Kampala. Of these, 118 comprised our discovery cohort and 89 comprised our extension cohort (**Supplementary Tables 1**)

Genes (5): EPHA8 WDR41 PHC2 TEX22 NAA38
Column: NIHMS1607577-supplement-2.xlsx-Supplementary_Table_5f_TCGA_Del-Unnamed_215
Caption: Kampala. Of these, 118 comprised our discovery cohort and 89 comprised our extension cohort (**Supplementary Tables 1**)

Genes (5): TAS2R5 EPRS1 RIOK2 ALG11 EFNA1
Column: NIHMS1607577-supplement-2.xlsx-Supplementary_Table_5f_TCGA_Del-Unnamed_217
Caption: Kampala. Of these, 118 comprised our discovery cohort and 89 comprised our extension cohort (**Supplementary Tables 1**)

Genes (6): EYA3 ANKRD63 URAD CDC42SE2 NCAPG2 ELAVL4
Column: NIHMS1607577-supplement-2.xlsx-Supplementary_Table_5f_TCGA_Del-Unnamed_223
Caption: Kampala. Of these, 118 comprised our discovery cohort and 89 comprised our extension cohort (**Supplementary Tables 1**)

Genes (5): TRPC7 ZAR1L CHCHD3 F3 ELF3
Column: NIHMS1607577-supplement-2.xlsx-Supplementary_Table_5f_TCGA_Del-Unnamed_224
Caption: Kampala. Of these, 118 comprised our discovery cohort and 89 comprised our extension cohort (**Supplementary Tables 1**)

Genes (6): NLN ZCWPW1 JMJD7 TTL F5 ELK4
Column: NIHMS1607577-supplement-2.xlsx-Supplementary_Table_5f_TCGA_Del-Unnamed_225
Caption: Kampala. Of these, 118 comprised our discovery cohort and 89 comprised our extension cohort (**Supplementary Tables 1**)

Genes (6): DYNC2I1 PLA2G4B F13B ENO1 ZNF608 SERPINE3
Column: NIHMS1607577-supplement-2.xlsx-Supplementary_Table_5f_TCGA_Del-Unnamed_226
Caption: Kampala. Of these, 118 comprised our discovery cohort and 89 comprised our extension cohort (**Supplementary Tables 1**)

Genes (5): EPHA8 ZSWIM6 CCDC169 TMEM140 FCER1A
Column: NIHMS1607577-supplement-2.xlsx-Supplementary_Table_5f_TCGA_Del-Unnamed_229
Caption: Kampala. Of these, 118 comprised our discovery cohort and 89 comprised our extension cohort (**Supplementary Tables 1**)

Genes (5): ANKRA2 EPHB2 PRR20B GIMAP4 FCER1G
Column: NIHMS1607577-supplement-2.xlsx-Supplementary_Table_5f_TCGA_Del-Unnamed_230
Caption: Kampala. Of these, 118 comprised our discovery cohort and 89 comprised our extension cohort (**Supplementary Tables 1**)

Genes (5): MCCC2 GIMAP5 FCGR1A PRR20C EPHX1
Column: NIHMS1607577-supplement-2.xlsx-Supplementary_Table_5f_TCGA_Del-Unnamed_231
Caption: Kampala. Of these, 118 comprised our discovery cohort and 89 comprised our extension cohort (**Supplementary Tables 1**)

Genes (5): TRPV6 FCGR2A EPS15 CENPK PRR20E
Column: NIHMS1607577-supplement-2.xlsx-Supplementary_Table_5f_TCGA_Del-Unnamed_233
Caption: Kampala. Of these, 118 comprised our discovery cohort and 89 comprised our extension cohort (**Supplementary Tables 1**)

Genes (5): F3 FHL3 MYZAP TRPV5 CENPH
Column: NIHMS1607577-supplement-2.xlsx-Supplementary_Table_5f_TCGA_Del-Unnamed_239
Caption: Kampala. Of these, 118 comprised our discovery cohort and 89 comprised our extension cohort (**Supplementary Tables 1**)

Genes (5): CCDC169-SOHLH2 ARB2A FGR IFI6 GALNT11
Column: NIHMS1607577-supplement-2.xlsx-Supplementary_Table_5f_TCGA_Del-Unnamed_253
Caption: Kampala. Of these, 118 comprised our discovery cohort and 89 comprised our extension cohort (**Supplementary Tables 1**)

Genes (496): OLFM3 CA7 ERICH6B DAPK1 SKOR1 CELF2 ADAMTS3 PIWIL2 MARCHF4 COL25A1 ABCC8 CHST8 MSC NCAN NFIX PXDN RNF180 LHX8 RGS7BP CHRM2 ADCYAP1 ERBB4 CACNA1A PLCB1 HAND2 RXFP3 PPP2R2B RGS7 ST6GALNAC3 EGR2 ESRRG JPH3 GRP SMAD3 MATK ZBBX CHGA VSTM2A PEG10 DOCK2 KIRREL3 SRP68 TMEM196 GFRA2 ZIC4 PCSK1 KCNV1 ACADL ST6GALNAC5 PCDHGA1 NRG2 MME KCNJ6 FGF1 ZNF385B TMEM178B CLDN11 ACTA1 SLC24A4 KATNAL2 SOX30 C12orf42 SLC44A4 SPOCK1 ZNF134 ACSS3 LRGUK ZSCAN31 SST AMER2 NELL2 DPYSL3 NR5A2 CELF4 COL4A2 ALDH1A2 GRM3 FEZF2 GABRA1 VIM DNAH6 STXBP5L PPM1E VAV3 LMX1A LIN7A FLI1 NRXN1 TRAK1 FAM43B SFRP5 TMEM233 ZBTB8B BDNF MYADM ZNF550 RBM24 EGFL8 FEZF1 SLAIN1 KCNJ3 KIAA1217 TMEM176B WDR86 TMEM108 GATA4 DDAH2 ALK NKX6-1 FADS1 EPHA7 TRPC6 RPRM SSTR1 EMX2 SCAND3 EDNRB RSPO3 CEP15 LAMB2 CSMD3 NEUROD1 THBS4 GRID2IP SYT3 TRIM9 SLCO5A1 CACNG2 ARHGDIB EPB41L3 PRUNE2 CWH43 LUZP2 VENTX GRIA2 SYNGR3 TMEM132E SPO11 DPF3 RASGRF1 HOPX RUNX1T1 PPP1R9A RIMS1 RIPOR3 CR2 TRIM36 HS3ST2 EYA1 SHOX2 SCIN PRR16 PAK5 ZNF284 WIPF1 USP44 CYP2R1 NTRK3 SLC4A2 HOXB4 SLIT3 RIPPLY2 ETV1 CTSL QRFPR HECW1 ACSL6 GJD2 LRFN2 ZNF530 ZNF235 ANKS1B OGDHL STK32A LMO3 SPNS1 SLC5A8 HOXB2 NKX2-2 SLC34A2 RFTN1 COL9A3 GABRB2 HOXB5 TM4SF19 TNFSF11 CXCR4 ZNF804A TLX3 ASTN1 WT1 ADAMTS9 WSCD2 NPY2R CDH7 ENPP5 CABP2 NAALAD2 LAMP5 KCNN2 TLX1 AARD RGL3 P4HA3 CDIN1 DCC CHST13 REC8 MSX2 CACNB2 SSTR2 HMGCLL1 ANK3 CCL28 ZNF433 CARMIL2 SOX14 C11orf21 CDH10 PCDH9 CNTN5 HELT GRIK1 PRDM13 GUCY1B1 FAR2 ZNF793 GFI1 COMP TNXB PHOX2A CRHR2 GDNF SLC46A3 CLVS2 SALL1 NOL4 LRRFIP1 CACNA1C PPP1R1A SCN9A ITGA4 DMRTA2 GNAO1 BSX OLIG2 PCDHB11 TTPA TP53AIP1 ZNF615 ADAMTS12 SCGN GRM7 MTNR1A ARPP21 MAGI2 SFRP2 DACH1 GRIA4 OPRK1 HSD17B12 GULP1 PTCHD4 RUBCNL TBXT SLITRK3 COL11A2 SYT6 VCAN PLCXD3 MAP6 ZMAT4 POU4F3 PPM1N EDN3 FOXG1 DDIT4L WNT2 SNTB1 BRINP2 RBFOX1 ZEB2 CA10 SLC30A10 TLL1 BRINP3 PCDHA1 UNC80 STK32B DGKG ZNF750 ZNF614 ATP1B2 EGFLAM FGF3 SYT1 ALX1 ZBED8L PRKG1 WNT9B S1PR1 HOXA7 PCDHB1 MYOCD VWDE LY6G5C DPP4 TNFRSF8 PPFIA2 CDH18 ISLR2 ITPRIPL1 SLC35F4 ZNF561 GPR158 MEF2C PDE3A GSX1 C1orf94 ADGB ZIC1 TBX18 EOMES CNRIP1 UNC5C ZNF461 AGBL4 CCDC39 FBXL15 C6orf58 OSBPL5 ROBO1 NKX3-2 TWIST1 SYNPO2 SDC2 INSC EPHA5 HTR1E CALCR FAM162B SAMD3 NLRP1 SYT9 PCDH20 ATP10A IGF2BP1 ELMO1 GLRA1 TBX5 ROBO3 RAD21L1 DAB1 ZNF419 HPSE2 PHYHIPL HTR1A KCNJ8 SYNDIG1 APBB1IP GFRA1 LBX1 BTBD17 TSPAN19 WNT3 TAF7 TRIM15 CCSER1 MEIS1 FGF5 NPY1R F2R ADAMTS19 ASB15 SLC16A7 TRPC3 CD34 FGF12 RGS6 KCNMA1 ZNF560 LRRC3B CRISPLD1 TFPI2 GLMP LECT2 NPY IRX2 GLRA3 SPEF2 ADD2 LRIF1 ZEB1 SLIT2 SLC4A8 FSTL5 CDK5R2 FGF20 GPR6 TEKT1 STMND1 TET1 ADAMTS10 MEGF10 AMER3 SLC12A5 SPOCK3 NTNG1 GRIN2A LRRTM1 NPHS1 RFX6 RXRG ZNF229 SPSB4 MYEF2 HMX3 RAB3C HYDIN CCNA1 GPC5 PRRT1 GABRA2 CADM3 BMP4 IRF4 NWD2 SNAP91 WBP1L TBX21 ZNF304 ISL1 IGF2 MAP9 RAB39A C9 GUCY1A1 SH3GL2 PMP22 TSPAN9 RORA ABCC9 RPH3A HOXB8 MYRIP CDH8 CYP11A1 HCN4 RYR3 SMPD3 SLC26A8 SYN3 B4GALNT2 KCTD19 SELENOV EYA4 ADORA2A RASGEF1A THSD7A CMTM7 ARHGEF4 HNF1B SPAG6 HBM GALNTL6 LRAT SVEP1 PCDH8 LHX5 SMOC1 ANKRD34C PLA2G7 ZNF776 DBX1 RHCG PNPLA5 STK33 KCNIP2 SFRP4 KL PDE1B ABCB1 ZNF234 OLIG1 CFAP221 TOX NLGN1 STAT5A RFX4 TRPC7 UPB1 GDAP1L1 SNAP25 EVX1 KCNS1 FBXL8
Column: NIHMS1607577-supplement-2.xlsx-Supplementary_Table_10-Unnamed_8
Caption: Kampala. Of these, 118 comprised our discovery cohort and 89 comprised our extension cohort (**Supplementary Tables 1**)

Genes (192): DGAT2 ERN2 RIBC2 KLHL36 FST IL36A FLG FBXL14 ARHGAP42 RAD21 NTAQ1 EIF4EBP1 FKBPL PIP4P1 RPS6KB1 PHF20L1 ATP2A3 GPR176 DUSP2 GRAMD1B PORCN RNF19A CYP27A1 AGR2 CHID1 PARVA AP2A2 TAGLN VILL NPR1 CCL21 CPXM2 ATP6V1B1 SSC4D ZNF488 MMP1 MUC21 SLC7A1 AGRN IGFBP3 PROS1 CDC42EP5 RAD54B TSPAN4 NES GLMN LPCAT4 BCAS3 RNFT1 CDSN WDR53 PADI2 CLCN5 CADM1 CRNN ELOVL4 SPRR2G CCL2 SMIM3 JPH2 MTBP SLURP1 ASH2L FDCSP AVIL USP31 TBC1D31 SH2D4A FAM20A PLAAT3 SEMA5A ZNF7 SMC4 FBXO45 ZNF16 TSPAN8 UTP23 RB1CC1 ATAD2 COL16A1 TSPAN33 SEC14L2 RHPN2 RAB3B GGH ZC3H7A PANK3 ATP6V1C1 KRT1 PMM1 GABBR1 DSG1 SNX16 AP3M2 NDUFAF6 TCF7 IL20RA MYL12B C1RL TIFA KLHDC8B EBAG9 CEP95 ANKRD46 COL14A1 CXCL5 NDRG4 KRT10 NACC2 GGT5 HBA1 CDH11 ZNF250 DEPTOR GPX3 NSMCE2 ASPRV1 ANKRD34B CYB5B FZD2 ZDHHC7 LAMA2 VGLL3 SPINK7 DLX3 SGK3 NELL2 TINF2 SEMA6C EZH2 SAMD1 PTCH1 ISLR VLDLR LYPD2 PDGFC CDC25C GLS2 RNF139 CSPP1 NRIP3 PGLYRP3 MSX2 MYL9 GAS6 TAPBPL CDC34 EMC2 LYPD1 C1S CCDC80 CAPN5 BCAM CCNE2 FLRT2 FSBP TUBD1 PPP1R3C TFPI2 PSMC5 MBD4 WNT11 PITX2 LAMC3 LGR6 LCE3D OLFM4 ZFTRAF1 EGR3 C8orf76 MRTFA FBXW8 NDC80 SLC7A2 ENTPD3 BRF2 IQCC TIMM10B TMEM123 KIF26A PPM1D METTL4 MMP7 ZNF623 KRTDAP FBLN5 AMTN NTS NUP85 C1R UBD CPS1
Column: NIHMS1607577-supplement-2.xlsx-Supplementary_Table_11b-Supplemetary_Table_11b
Caption: Kampala. Of these, 118 comprised our discovery cohort and 89 comprised our extension cohort (**Supplementary Tables 1**)

Genes (1385): PPP4R2 AKAP12 VWF CPLX1 PDE4D LRIG3 THSD4 BMP7 PRELID3B NEGR1 SS18 PRR16 SSBP3 FAM241A GPT2 POLA2 WDHD1 LUZP2 EPB41L1 PRSS55 ARHGEF26 VIPR1 SERPINB13 IVL EFCC1 SPRED2 OR2S2 ABL1 CBLN4 ACOXL GRID2 ANKH SDK1 GGACT DYNC2H1 RPP25 NCOA2 DNAH5 LCE1E TFPI2 HSBP1 DYRK1A PRKACA EPB41 FABP4 TFEC CNOT1 SHISA9 PTPN13 NUDT17 SRRM3 CACFD1 ERG WDR70 GABRA6 ZC3H8 PTPN1 COL21A1 DDX18 MKRN3 XRCC2 ALOXE3 MYO7B USP43 ST6GALNAC5 FOXG1 IFNB1 CDR2 RCVRN HSDL2 PLCH2 CDKL1 KCNMA1 CDK5RAP1 ZHX2 PROKR2 ANXA1 SLC12A2 ST3GAL1 PADI1 ECT2 SNX16 GJB3 SH3BP4 AP3M2 OR6C68 IL23R KLRF2 FAM3C ALG10B CNOT4 SACK1G PHTF2 STYK1 LACTB CAMSAP1 TYW1 KCNV2 GPR6 SLC25A51 CDCA7 GOLGA6L4 MGMT HPGD CASP3 ADORA2B PPARGC1A TANK TIAM1 MAP1LC3B2 PRKCE HS6ST1 SUFU TBL1XR1 MEX3B KIAA1958 TFEB TNPO1 PLG CBX2 ZWINT PCDH20 FAN1 MGAT4C UGT2B7 SLC2A13 KIAA1549L TFCP2L1 BCHE RFC3 NCKAP5 SERINC2 GREM1 DTD2 FBXO15 GBE1 BEND3 HSPA9 SLC25A31 SMCO1 SZRD1 GHSR HOOK1 IDE LALBA FRY MEIS1 PALM2AKAP2 MAN1C1 FAAH LYPD1 TMEM63C DAPK1 LRP1B RHOXF2B SYNE1 CMTM4 APOOL MC5R CFAP20DC DOCK1 FAT4 CD83 CNGA3 PSTPIP2 HABP2 PID1 AFF4 EPHA3 PCSK6 RAP2B TTC39A CMPK2 SLC7A8 EXT1 NR3C2 IGSF3 SYT1 IRS2 MARVELD3 KLF8 CERS3 ACAP2 FAM9C HLF DHX35 SMOC2 BCKDHB CCDC8 TMEM232 TRIM2 TMPRSS11A ART3 VAV3 SLC39A10 PPP1R3C MACO1 KBTBD2 BMP4 ECM2 GRK4 SLC44A3 SP7 IRF8 RBMS3 KBTBD8 HOMER2 OCM2 AGA PGM2L1 PKD2L2 NFATC1 ADAMTSL3 HERC3 ALDH8A1 SLC22A15 SPRY2 TM4SF4 XPA MGST2 TJP1 LYPD6 FAHD2A FBXW11 MAPRE1 FKBPL CSRP3 DGKD RPP30 ACTL6B HEG1 ERCC4 CDH4 MRPS28 C1GALT1 STXBP5 SHOX2 ACOT7 NDUFAB1 HIF3A SH2B2 ADAMTS6 SPIN2A PCDHAC2 CACNA1D MRPL35 VANGL1 SCOC SH3RF3 FSHB CTU1 RGS3 FRMPD4 FBLL1 COL12A1 ASB14 AKR1C4 CEMIP2 TEKT3 NSDHL PEMT NR1D2 DPH6 CYSLTR2 SMAD1 TMEM131L ABLIM1 CCDC88C FAT3 ROPN1L UBAP1L MATN2 DSCAML1 RPS6KA2 DDAH1 CLK1 NRXN3 SLCO3A1 ETV5 BDH1 SSTR1 WAPL FAM3B ACOT11 NARS2 STATH KRT31 SUGT1 GRIP1 KAT6B KLLN MKLN1 S100G PIAS1 AUTS2 TMEM144 CMKLR2 MED30 ACO2 MYSM1 GLS DDC SPIN1 CLSTN3 PCMTD1 PLCE1 WFIKKN2 MORF4L1 OTUB2 GRM7 RBPMS POFUT2 SLC25A32 EGFR WDR47 IQSEC1 PPP2R3A TRAPPC11 TXNL4A TCF4 ADAR PDHX RYR3 TBX18 CISD1 CTDSP2 MYO18B LRRC8B NKX2-4 DUSP7 NBAS ELP6 OLAH CDH20 FETUB LRSAM1 KLK7 ASAP1 HS3ST3A1 CPN1 AMELX RGS17 BRWD3 YEATS2 AQP9 CNKSR2 CA10 MANEA GOLGA6L1 PARD3 SMOC1 OGFRL1 AHCYL1 OTULINL MAP2K2 NLRP10 P2RY1 KLHL13 RSRC1 FSTL1 NID2 SLC10A4 IL34 SLC28A1 P2RY14 ANAPC4 PODXL XYLT1 PTPRK SSUH2 LRRC1 OXR1 SAMD5 POT1 ZNF721 NALF1 PRPS2 LPAR3 NIPSNAP2 CALML5 EHF TP53BP2 AGMAT DSEL GJA8 MUSK SPACA5B TRIM52 BMPR1B ZFAND5 H6PD TXNDC2 TMEM196 RCOR3 DCTD ATXN7L3B STMN1 GAPVD1 PPP2R1B PITX2 KLF3 TMEM132E LY96 EIF3H CCDC43 EPHA6 TM2D1 ZNF250 NLK ANKK1 AJAP1 CGGBP1 CDH2 SLCO2A1 GDPD5 MYH14 PNPT1 GATD3 AEBP2 NECTIN1 CALM2 TPRG1 ATP11B STAG1 IPO11 NPSR1 OCA2 BATF3 P2RY6 RDH12 MSRB3 PIK3R3 PAK3 KCNK9 ZNF438 ZNF750 CNR1 RTN4IP1 ANK1 PYGL PLXND1 RERGL USP20 CRACDL TLK1 NFE2L3 TSBP1 SLC10A7 TLR4 NR4A2 KLHL12 FAAP24 GRAMD2B FRS2 B3GALT2 GREB1L GDPD4 KLF4 IGF2BP3 TPM4 FSIP2 GEMIN6 STOX2 PERP TMEM229B CBR3 MAP3K8 ANKRD50 NUDCD3 KANK1 SPOCK3 HERC6 COL5A1 SLC2A7 OSBPL1A PDE7B SLC35F3 NXPH1 DYRK2 SEMA3A ADCY3 CXCL1 CCL17 CIMIP2B MYL2 SPOUT1 FBP2 ATRNL1 FAM171A1 EEPD1 TRPC4AP DESI1 KCNC2 ARHGEF4 TONSL GRIN2A ZFTA SMIM15 SYTL4 GIMD1 IL25 CENPE SOX21 ROBO1 PTK2 FUT6 POP1 DNMT3B TAS2R1 FAF1 EN1 URI1 ZFHX4 CLINT1 KCNE4 BGN SLC1A3 HAPLN1 TENM2 ZNF675 RHOU PXDN RHBDD1 MAP3K1 SLC25A10 MAF SLITRK1 ADGRD1 TP53AIP1 FRMD4A FHIP2A LIMCH1 TMEM74 SARAF CLDN1 SHANK2 CRACD PROM2 MREG AIG1 DENND1A HHIPL2 LCE1B METAP2 INSM2 FA2H OSBPL2 DSG3 UROD ASCC2 NEK10 SV2B RSL1D1 APP SLC6A5 PTGFR EPGN NAALADL2 ACVR2A TET2 BLK HSPA4L CACNB4 HNRNPD SERTAD4 TTC9 DNAL1 DDX3X FAM151A UGT2B17 KAZN PTBP2 SLC9A4 CYB5A GALNT5 RRAGC KATNB1 MRRF VWC2L TRIM36 ZNF337 TP73 GSDMC FST TTLL6 ACTL7B PDZRN3 ATPSCKMT EFHC2 POU3F1 TMTC2 SLC45A4 PLEKHG3 PTPRE ALLC PTH2R TCHP SORCS1 ANP32E TBC1D22A TGM2 SHISA5 APOB FAM13A WWP2 PDCD2 FRMD5 ADGRL3 CRIM1 EIPR1 RIOK2 KPNA7 RAPGEF2 CLEC14A CAV3 SNX31 CSNK1G3 CTTN PPP2R2C ACAD9 PLOD2 SPHKAP RIMS2 PTPRZ1 CAV2 UBE4B TSPAN9 SLAIN2 ROBO2 UGT2B28 POLR2M BCL2L10 PTCH2 REV1 NKX2-6 IGFBP3 PLEKHA7 ALDH1A2 ARHGAP39 NGLY1 AACS AICDA CEACAM1 RHPN2 ABCA12 PM20D2 SHROOM2 GARRE1 CMTM8 AIFM3 CYP7B1 SOFU1 FHIT FAM174A TBX2 CXCL17 LPCAT3 LCE1C FAM107B CEP250 WNT2B SORBS2 PLD6 TRAPPC9 HECW2 LMLN GOLGA8G MAT2B CPT1A BANK1 NEK7 TMEM82 CSMD3 SLC6A3 ACO1 HDAC11 SH2D4A MCTS1 MTF1 ZNF77 SMYD2 CDK6 MYH11 APC PTCD1 SRBD1 KLHL29 MYH15 FHL1 CYP2B6 WDR72 ELMO1 TRIM42 AMOTL1 C1orf87 SUSD4 CHN1 ELK3 SPATA21 ADGRL2 C9orf85 TSSK2 PDIA5 LRRC17 CNTN5 NMD3 VIT FOXN3 YIPF2 DAOA GBA3 PSD3 EDAR FUT9 OR5B3 TESK2 CLIC5 NETO2 FOXK1 VPS53 TCEAL9 TBX10 SCG2 SPNS3 NEFM KCNMB2 UGP2 CPAP KCNK10 GNAS MYCBP2 CENPW PLSCR4 DIPK2A PHLDB2 STIM2 SCAF11 HTR3D YARS2 SLC10A6 LRCH2 ABHD6 ETS1 MTSS1 ELP2 SLC4A11 IDO2 DCSTAMP COG2 IPO8 DEPDC1B TOMM20L NXN KRABD4 SCHIP1 AKAP7 TRIO SLC38A12 AGBL1 ZFYVE1 SPON1 NT5E BIRC7 NUDT7 SPANXN1 BBS9 POLR3K SPATS1 WDR3 CASK MUC4 PCDH10 OR5H2 TTC8 ANKRD36B MITF GYPA SH3RF1 DOCK5 CCNB1 LMTK1 LRRC70 EEA1 MACROH2A1 SPMIP3 PTPRS COBL FGF18 LIFR CCER1 ECRG4 PARM1 KCTD20 GAB2 GLP2R USH2A LAMA3 CAMSAP3 PUM1 PSAT1 MC4R CECR2 VTCN1 PCDH7 SCN7A RASAL2 EDN1 ASAH1 FNBP1L HAS2 PWWP2B DUSP10 MDH1 SKOR1 CDS1 SALL1 MKKS CTBP2 MYT1 PAPPA FBXO30 MYLK FBN1 MSRB2 CDH8 RAP1B GALNT7 PLET1 PUM3 RABL6 AGL TF PKN2 SPINK5 BBS10 C18orf54 LRP2 BPTF HECTD4 ISL2 PDCL2 TTLL5 CPEB3 TGFBR2 FOCAD METTL15 GRAMD4 CA2 BEND5 FOXE1 DAAM1 CNNM2 RASL10B FOXA1 AREG PARD6G FN1 PTS YJU2B HRH1 CXXC4 RFX3 PABPC4L UBN1 DOK5 RAD23B MALL TP63 TLE1 ETFBKMT TMEM270 POLR3E SCLY SLC16A1 KLF6 POU5F2 SMARCA4 SRD5A3 CNTN1 RAI2 SOX9 SPPL3 RBM47 ARHGAP42 SEMA3D FABP5 PRPS1 TAMM41 CLCA4 ABCD2 PABIR1 SAMD9L DRD4 GALNT13 GSDME LRP2BP RIOK1 SHISA3 UBE2NL CHST1 SLC38A4 NKPD1 TNS3 VCF2 TRMU SENP7 TMPRSS11E ZNF638 BEST1 F3 HPGDS PRKAR1B MN1 MLLT1 KIF4B BCAR1 RNF8 MPRIP ARHGEF3 ANO1 LHFPL6 ATG5 C3orf49 FGF12 LPP EGLN3 CTAG1A TOX NRK CDK14 GATA3 CSTA NCAM1 TBCD CHMP4C DTL JARID2 C11orf16 NUP93 LRRC7 ZNF609 SALL4 TRAF1 FBXL7 SPOCK2 PRCP MALSU1 DMD MPV17 FRMD3 CYP4F8 TRPM3 PRIMA1 HLA-E EFCAB11 LDLRAD1 AGAP1 PDE3A MAML3 SACK1F PCSK1 DUS3L VPS13D CAP2 RPTOR YIPF5 HINT1 RGS6 ANK3 GNRH1 LRTM1 ECE1 NUDT12 GADL1 RGMB CRY1 ELL2 EFCAB14 FAM9B EIF6 RAB2A FAM43A CEP170 CNIH3 HADH NEIL3 KCNA4 PGRMC2 PLK2 BRINP3 CPED1 PRELID2 NR5A2 ATP13A4 ERAP1 BCL11B SOX5 HAO1 EXOC2 CYP3A4 ZNF185 KATNIP CDCP2 CEP70 DDX10 CLDN14 SSC4D CXCL2 SORCS3 DYNC1LI1 COL4A1 NINL MTMR2 PLEKHM3 SLC16A14 SNX9 MTX3 ITGB3 HDAC2 PGCKA1 TIMP2 NIPAL2 C7 WNT5A PTGR2 GREB1 APOL3 TIMCC VPS54 CLEC2A IPO13 RBP2 OPA1 BFSP1 PDCD6 ADAMTS13 NFIA GFPT1 SPRR1B PPP2R5A BMPER RANBP10 IGF2BP1 TMCC3 FBXO10 CALML3 NHLH2 GFI1B IL1R2 ESPL1 PHLDA1 CNGB1 ARHGEF18 PODNL1 KIF18A PTCD3 MAP3K7 SP8 FGD4 CDH18 OR2B6 MAPK10 PEBP1 UBE2U IMMP2L KCNU1 SUCLA2 AQP4 ATP8B1 RNLS C5orf15 EFNA5 AADAT RPA4 PLEKHA8 PROK2 CLCN4 PJA2 WNT4 SLC13A4 TMEM268 RXFP2 ADGRL4 MEI1 CPQ ACADSB MCTP1 JMY RUNX1T1 COX7A1 THAP11 HCCS KCTD16 FAM47A IL15 FZD4 STH SENP2 PKD1L2 ARHGAP24 COL8A1 IFFO2 PSD4 PHF3 ROR2 BBS4 NANP CIROZ PTPRM CYP3A7 HACE1 CALCRL RUSC2 BMP5 SPRR3 TEX35 ZNF608 WARS2 CUL2 GIPC2 VGLL3 SHISA6 RLN2 GPR52 HGF NCS1 SMC1B GTF2H5 EZH2 SRPK2 CAPN8 SLIT2 NOAZFP SEMA5A DAW1 CCDC93 SULF1 PTPRG LINGO2 INPP5B SPINK14 SNAP25 MTAP SFRP1 CEPT1 CDCA7L LRRC49 MSMP DHRS7C HTR1B GAREM1 GSG1L GUCA2A ADAM2 SLC35H1 CD47 FLRT1 KCNQ3 SOX4 ADGRV1 MARCKS ATP8B3 RP9 ZFP64 SLC2A9 FLRT2 GPX5 PLEKHG1 MFHAS1 KIF26B FGF2 CNNM1 ATF7IP2 GYG1 RTL3 PSKH1 SPATA12 DPYD WWOX GABRE SPAG16 ARHGAP21 PCK1 POFUT3 DDX1 GJA3 GRM5 NPAS3 BID ZBTB7C TMCC1 PPP1R9A TRAM1L1 FRMD4B NR1I2 MAGEA9 GAP43 HOMEZ SYT16 CHLSN MTCL1 LGALS9B KDF1 CWC22 PIK3C3 FCHO2 LRATD1 SLC34A1 BMP2 SPIC GOLGA6L6 DACH1 DNAH9 RANBP9 SOS1 TBL1X RPRM BTBD3 FREM2 UBE2E3 RTN1 RGS1 MCTP2 DYNAP HS6ST2 DNAJC6 AFAP1 FBN2 TSPAN7 LARS2 CLDN12 GMNN RAB20 LRIF1 PCDH17 HECTD2 B3GLCT MAGI3 LAMA2 REPS2 GJA10 ATP6V1H MYO16 SH3GLB1 TXNDC8 RAG2 NLGN1 SNRPD1 GCM1 RPL31 RARB PIAS2 TNIK ATP6AP2 ORC4 FCGBP NCK2 FAM110B POM121L2 ANO6 TMOD3 HNMT SCAND3 TSHZ2 ERI2 RCC2 HS3ST1 LAMA4 MED16 LHFPL4 KLK8 RAF1 DAB2IP VSX2 COG7 ECI2 STK38L MAP4K4 PARD3B PROS1 FSIP1 DZIP1L MAFB PDCD1LG2 PHF14 KIF16B NOG NUP153 ULK4 CPXM2 TLE4 FAM156A MTPAP SMARCC1 TSC22D1 PON3 TSPAN5 C1orf105 POLQ CABCOCO1 NR2F2 TMEM242 EML5 CLSTN1 WDR25 TOX2 OPHN1 CKAP2L ZAN HJURP NHS ARHGAP17 AASS TANC2 EPAS1 USP47 KCTD6 PRKD1 GKN1 ASH2L YWHAB MYO1D KLF5 CTIF ABCA7 FOLR3 EIF4E POFUT1 SNRPE SLC25A33 DCLK3 KDM4C PRICKLE1 NACC2 NUSAP1 LIPG ARL5B PAX8 ZNF462 OPRK1 TMEM158 CDH11 TMEM120B BANF2 CCSER1 CD28 ACSL4 SLC22A14 UBAC2 ARMH1 MLLT10 ALCAM CSNK2A3 TMEM170B MPPED2 ATP6V1B1 EGFL6 PHGDH GTF3C2 SVEP1 CCDC54 CLEC3A MAOA RMDN1 AMOTL2 GDNF VKORC1L1 SMAD6 TGFA SEL1L SUCNR1 FABP12 SLC35G1 DLX2 TMEM150C SYT14 HAS3 PIM1 PSAP MTNR1B MGARP TAF6L SOBP FZD2 FGF7
Column: NIHMS1607577-supplement-2.xlsx-Supplementary_Table_13a-Unnamed_10
Caption: Kampala. Of these, 118 comprised our discovery cohort and 89 comprised our extension cohort (**Supplementary Tables 1**)

Genes (60): CD5 ATG101 IMPG1 PTRH2 PLXNA2 HINT1 BCL11B CDC42SE1 C1orf56 AHDC1 FHIT EIF4A3 CLPTM1L YIPF3 GPR137B RREB1 PHYH TMEM87B IRS1 XPO5 POLH ARID2 KRT32 RAD51B CRTC3 NEGR1 PRUNE1 TMEM242 CAMK1G KRT36 ODR4 CBARP TNK2 MLLT11 TP63 CBX4 IRS4 TMEM126B TBC1D3F TJAP1 ERBB2 B4GALT4 KRT26 PPFIA2 COA8 MIEN1 KLF12 COL4A5 STK11 TUBD1 ABCC10 CFTR GTPBP2 POLR1C NR4A1 CDH5 MAML3 ZNF292 FRAT1 ADI1
Column: NIHMS1607577-supplement-2.xlsx-Supplementary_Table_15-Unnamed_3
Caption: Kampala. Of these, 118 comprised our discovery cohort and 89 comprised our extension cohort (**Supplementary Tables 1**)

Paper: PMC7498180 (part 10 of 10)
